Paper: PMC8513715
Gene lists read by software from the paper's tables and supplementary files (Rummagene). Names were converted to human gene symbols, whatever the organism studied; row order is not kept.

Column: Table1.XLSX-Sheet1-ABI3BP
Caption: Click here for additional data file
Genes (199): DKK1 DST COL5A3 FBLN2 PRRX1 COL8A2 CXCL6 FSTL1 CRLF1 COL3A1 ELN BGN COLGALT1 CALD1 CXCL1 GADD45B IL6 MMP1 SNTB1 TNC JUN LRP1 IL15 ITGAV COL12A1 VCAM1 GAS1 COL4A1 CD44 DPYSL3 PPIB EMP3 FBLN1 LOX TNFAIP3 PDLIM4 TFPI2 ITGB3 SFRP4 HTRA1 AREG RHOB PRSS2 PTHLH FMOD LAMA3 VEGFC PTX3 FERMT2 IGFBP2 MCM7 CAPG LAMC1 CXCL8 FLNA SLIT2 DCN GPX7 LAMC2 LOXL2 TIMP3 NID2 CD59 NNMT IL32 SERPINE1 POSTN ITGB1 LRRC15 OXTR PLOD3 LGALS1 SGCD SGCB COL5A1 TGFB1 CDH2 MMP3 FN1 COL1A2 GJA1 GREM1 EFEMP2 FBN1 SLIT3 TGFBI NT5E COL11A1 CALU TNFRSF12A CAP2 PLAUR APLP1 TNFRSF11B THBS2 LAMA1 PFN2 IGFBP3 VEGFA ITGB5 IGFBP4 INHBA RGS4 P3H1 MAGEE1 COL6A3 COL1A1 THBS1 MXRA5 PVR TGFBR3 ITGA2 GEM CTHRC1 SCG2 CCN2 DAB2 CDH6 ACTA2 TAGLN PMP22 NTM ID2 LOXL1 SERPINE2 SGCG MEST TPM1 CXCL12 COL6A2 SAT1 ECM1 ANPEP ENO2 TPM4 SNAI2 FBLN5 LAMA2 MGP SDC1 FGF2 TIMP1 PMEPA1 QSOX1 BDNF FAP VIM BMP1 FBN2 BASP1 COL4A2 CDH11 GLIPR1 COL7A1 MATN2 MFAP5 VCAN WNT5A FAS SDC4 PDGFRB FSTL3 MMP14 TGM2 SFRP1 EDIL3 PLOD2 ADAM12 MSX1 SLC6A8 WIPF1 CADM1 PCOLCE2 COMP PCOLCE MYLK COL5A2 MMP2 ECM2 SERPINH1 MYL9 THY1 FUCA1 NOTCH2 FOXC2 CCN1 SPARC FZD8 LUM PLOD1 GADD45A MATN3 SPOCK1 TPM2 ITGA5 SPP1 COL16A1 GPC1 COPA
